Paper: PMC13505004
Source: Rummagene, which extracts columns of genes from supplementary tables. Genes are given as human symbols even where the study used another organism, and not in the table's order.

Column: 13293_2026_934_MOESM1_ESM.xlsx-ST1-Supplementary_Table_1_Mendelian_randomization_results_for_all_proteins_in_females_in_males_and_in_the_full_dataset
Genes (1457): TCL1A ENO1 CD6 ADH1B CGREF1 GPC1 TNFRSF19 SERPINA11 EFNA1 KLK4 CDH5 PAMR1 KRT18 NFKB1 DKK4 ITGB6 MANF LRP11 TMPRSS15 CST6 ANXA11 CD164 LAYN FABP2 IMPA1 FOXO3 FADD MYO9B CRH ANGPTL3 CXCL9 HEBP1 CCL25 CLEC7A TACC3 HEG1 CNTNAP2 MOG SELE VAMP8 CHAC2 FSTL3 BANK1 EFNA4 SLITRK2 SCARA5 FABP5 THY1 IL1RN SRPX SIGLEC10 FES SMPDL3A HAVCR2 PECAM1 HNMT GKN1 NTRK2 CXCL13 MAVS SOD1 ABO MEP1B ANGPTL2 SKAP1 SMOC2 ITM2A TRIM5 CSF3R RARRES1 C2 FAM171B NCAM2 TNFSF13 KLK14 IL6ST TNFAIP2 SMPD3 CST7 FN1 LAT WFDC12 SCLY CD48 SEZ6L2 FLT3LG FAS IL15RA B3GNT7 LIFR ROR1 CTSD ITGB5 DPP6 NOTCH2 AHNAK FOXO1 NAAA SHBG IL17RB TNN CXCL5 PARP1 MATN2 SCAMP3 RWDD1 CASP1 SERPINA9 PBXIP1 GLT8D2 COL9A1 CEBPB OBP2B LYPD8 FCRLB PGA4 CD22 HSPB6 ITIH1 VNN2 HDGF SLC16A1 CCL2 IQGAP2 PTPRM SF3B4 FKBPL CSF2 CD8A STX16 PTH1R RALB SIAE CCL21 TNFSF12 ASAH2 CTSV PLPBP EPHB4 AKR1B1 FOLR3 F13B GDF15 ADH4 XPNPEP2 ENAH CDHR1 INHBB CLEC1B S100A14 CHMP6 SPON2 PLA2G1B LILRA2 AGR3 FGF16 AMFR MMP13 IL22 OMD CD59 MUC2 DCBLD2 SLC39A5 LRRC37A2 NPPC ITGAL B4GAT1 NFE2 TGFA ICAM5 ITGB2 ADAMTSL4 GALNT7 CD36 SCARF2 SLC39A14 FRZB IGFBP3 CEP170 ACAN SPINK1 PRSS27 FETUB TFF1 CD101 CTF1 ZP3 CRNN ATP6V1G2 CA11 TF RBP5 CLEC14A ITGA11 SOD2 FXN OGFR NBN PSME1 TNFAIP8 LY9 ECM1 RABGAP1L CA5A AMN LRIG1 WARS1 SIRPA PLG ANGPTL4 F9 EGLN1 GRPEL1 MIF DPEP1 TG SNX9 HS3ST3B1 LGMN GMPR TNFRSF6B LTBR ROBO2 MPHOSPH8 CD274 PLAT PNLIPRP2 PKLR S100A4 CD177 PRSS2 CRTAC1 SFRP1 LBR IL33R USP8 KIR3DL2 PRDX1 CRIP2 CMC1 CFH LILRA6 SERPINE1 C1QTNF1 BCAT1 GP2 DKKL1 SH2B3 SFTPA1 MZB1 TRIM26 CEP85 ATXN10 CDON PSAP LAT2 ATOX1 ACP1 CEACAM8 CEACAM6 ANXA4 ATP5IF1 QDPR BST2 TNFRSF17 SERPINB8 SOST SCP2 PPCDC MARCO CCL14 IRAG2 DSC2 KLK11 CDHR2 FAM3B CDNF TPSD1 BCAM GSTP1 VEGFD DDT F7 SERPINE2 CCN5 WNT9A YJU2 CNTN1 PON2 FKBP7 CPXM1 OSCAR IDUA ERN1 CTSB XG SEMA3F PXN IL4R ATRN GBP2 SPINK6 GPNMB CILP NPTXR TNFRSF13C PAG1 CD109 BTC RP2 CTSO ACHE CLSTN2 PARK7 CCN1 PRTFDC1 CEP20 CA3 COL4A1 CCN3 ASGR2 CBLN4 PLEKHO1 GGT1 CSF2RB ITGAV CEP43 LEFTY2 PEBP1 SEZ6L OPLAH GFRA2 SPINT2 RNASET2 GAL LPCAT2 PTN DSG2 MPO CXCL1 CLEC1A SMAD5 CLEC4G VSIG2 MDGA1 ABL1 B4GALT1 PAM RELT PODXL IL1R2 INPP1 GYS1 LRRN1 CA1 MSLN HPGDS ADAMTS8 NFKBIE PFKFB2 IGFBPL1 ADGRG2 IL1R1 VSIR SERPINB6 MEGF10 PLA2G15 SCGB1A1 SYAP1 METAP2 RILP MCFD2 DNMBP FGF5 HBQ1 ICOSLG OPTC CRIM1 ALCAM NID1 CANT1 CCL27 TPPP3 PROC BLVRB F12 BIN2 IL1B CPA2 GALNT2 GRP ANGPTL1 SLIT2 F3 PTK7 EPHX2 SCG3 CSTB WFIKKN2 AKR1C4 EFEMP1 GFRA3 AMY2A SEMA7A LYAR SUMF1 FKBP5 FIS1 KDR RABEP1 HPCAL1 MITD1 ENPP2 FCRL5 CCN2 PIK3IP1 AGRP IL17C PROS1 TYRO3 GPA33 SCGN CLEC4M ACOX1 KIR2DL3 IL18 REG1A NCR1 PROCR TLR1 HLA-A CD200 IGFBP1 RASSF2 MAX IL16 FABP1 GOLGA3 CCL20 SIGLEC1 ADGRG1 TST ANXA3 CD209 KIRREL2 FABP9 CC2D1A CD244 HSPG2 IL10RB PPP1R14A UMOD DOK2 EPHA2 SMARCA2 EDAR CXCL11 SLAMF7 C1GALT1C1 TFPI2 PLA2G2A CR2 TIMP3 ADGRE2 TFF3 PILRA MAP4K5 FGFBP1 ODAM CD207 SIRT5 PLIN3 MANSC4 SPP1 PCDH7 FCAMR MEPE MGLL EIF4G3 LRPAP1 FGF2 DPT TMED8 LGALS1 BTN2A1 ICAM1 CCL19 MATN3 PTGDS SDC4 NOMO1 PROK1 CIAPIN1 WIF1 SERPINB1 ICAM4 CD33 HMOX2 LGALS8 PMVK MIA IL34 SERPINA3 PLTP CELA3A NT5E TNFRSF1B FURIN THOP1 TGOLN2 TNR CDH3 CD79B LY6D SERPINB5 MUC13 AZU1 APBB1IP LTA EPHA1 STC2 PRSS8 TNFSF10 CHGA TNFRSF11A CAMKK1 LPA GRN PLXDC2 CD5L REG3G TRIM21 CARHSP1 LAG3 CERT1 SULT1A1 QPCT CNTN5 ROBO1 BACH1 TWF2 CTRL FHIT DLL1 FAM3C KLRD1 NPHS1 TRIM40 TNFRSF12A CTRB1 CA2 TFPI NTF3 ACP6 CRHBP BMP10 DDC IGFBP4 ENPP5 SNAP29 ITGAM WFDC2 CD5 KLK15 HDGFL2 TNF TNFSF8 GHRL CLEC10A FCGR2A COL18A1 PVR CXADR SIGLEC5 FBP1 PSMG4 S100A11 AARSD1 CNTN3 AXL FGA ITIH3 TIMP1 LACTB2 CD27 S100A12 VSTM1 IL18R1 GALNT10 DECR1 RALY NGF POF1B HSD11B1 CNTN4 APP TREM2 ADGRB3 LATS1 FCRL2 TNFSF13B RAB6A ALPP TP53 GCNT1 PILRB NOTCH3 MB LAMP3 TBC1D23 TIGAR HLA-DRA PIGR IFIT3 CCL24 ITGA6 HYAL1 PEAR1 CES2 PPME1 CHL1 EZR VIT TMEM106A DXO FCGR3B CBLIF IL18BP PDCD1LG2 CPB1 NCAM1 LIF SV2A IGFBP6 LILRB2 FXYD5 CFHR5 CLEC5A PF4 CHRDL2 EDA2R CA4 NPY ADAM22 SORT1 LILRB4 MVK CXCL8 PDGFRB NECTIN2 CST5 NTRK3 COL1A1 ING1 PTPRS SNX2 CCL17 COL6A3 EPO LEPR KLK13 MMP8 VSIG4 SEPTIN9 CR1 LHPP NINJ1 OMG RBP2 GSTM4 L1CAM ISM1 CCS MMP10 ADAM23 NUCB2 CPE RHOC DBNL HEXIM1 TGFBR3 GNAS TREML2 FCRL1 ADA PDCD5 DCTPP1 PYDC1 TGFBI FAM20A SERPINA12 CNPY4 PRSS53 NMNAT1 HSBP1 SH2D1A TAFA5 ENTPD5 GSTT2B ENTR1 RET DARS1 ICAM3 AMBP CFP GSTA3 SSC4D FKBP4 VTCN1 LGALS3 CDSN INSR EGF CLMP PLXNB3 NAP1L4 KRT5 KLK8 SELP ANKRD54 FGR CTSH MET CXCL10 CD55 CXCL12 CD46 FCGR2B TRDMT1 YES1 ST3GAL1 BOLA1 KLRB1 CRADD LGALS4 CDH6 VASN HSPA1A TNC GUSB FLRT2 IL17D PRR4 BRAP SPINK5 BAIAP2 IL6R CLPS RAB33A NRP2 MMP9 FOLR2 DNPH1 AGRN IGFBP7 CCL5 FGL1 REG1B RARRES2 IL2RA SFTPD SERPINA7 IL22RA1 SULT2A1 EHD3 FOLR1 CDC27 ADAMTS4 PRDX6 AGER LILRA3 PLAU HMBS CD300LF KLRK1 GFER CD93 JAM2 GP1BA MUC16 HYOU1 DLK1 DNAJB6 PDCD1 LY96 ANXA5 KCTD5 KLB GGH STX8 IGF2R PCSK9 PLXDC1 REG3A MMP1 GLB1 SETMAR SIGLEC6 TNFRSF21 MNDA DTX3 KAZALD1 GFRA1 PRTN3 FCER1A SELPLG CEACAM16 GZMB ACAA1 UBAC1 HAGH CPPED1 VWA1 HEPH RAD23B CDKN1A WWP2 BAG3 HS6ST2 NPDC1 VEGFC ITGB7 MFGE8 PDCD6 VAMP5 SLITRK6 RRM2B CALCA NID2 ATRAID CPB2 CD160 SPINK4 CD83 NEO1 SCGB3A2 KIR2DL2 CXCL17 FCN1 CD300C BCAN RBPMS2 CFHR4 PIK3AP1 CCL3 GRAP2 EPHA4 DPP10 FCN2 CPVL MST1 C1QL2 ATXN2L TFF2 IDS KITLG LAMB1 SAMD9L CST3 CASP3 ITIH4 TPMT MCAM CD40LG IL17F MAN1A2 SORCS2 BAG4 ATG4A ANPEP SCRN1 AIF1 MGMT INPP5D NPPB ADA2 EDF1 SEL1L PI3 PDGFA ADM ARSB IL12RB1 HSPB1 ERBB4 KIR2DS4 XRCC4 IGBP1 ERBB3 IL10 LYN NSFL1C PCDH17 PAXX CXCL14 GMPR2 CD1C GALNT3 CCDC80 GFAP GLO1 TLR3 PGLYRP1 PLA2G10 CALB1 THBD HGFAC ULBP2 TPP1 THBS2 TNFRSF10A REG4 SPRY2 MMP7 IFNGR1 SUSD2 ENOX2 NUDT2 GAGE2A RRM2 CRELD2 CDH1 FGF23 CRYZL1 GSTA1 TMPRSS5 LY75 PLA2G4A TBCB S100P SPARC DKK3 CEACAM21 CCL7 NELL1 KEL MEGF9 PVALB CD302 VCAN FKBP1B FLT4 PBLD CDH17 CD58 IGF1R TNFSF14 VCAM1 RGMA NBL1 IL7R ESAM LHB FLT3 CA9 OGN TEK IFNL1 AMY2B LPL ADAMTS16 XCL1 NRP1 PSME2 DPP4 DDR1 CELSR2 PSMD9 PON3 DSG3 CD276 PRDX3 RSPO3 RNASE3 CD4 APCS CCL11 SLAMF6 COLEC12 PGLYRP2 EPS8L2 CAPG TXNDC15 CCND2 TCTN3 MSR1 CDH15 ENO2 APOA2 MRC1 IL36R PNLIPRP1 CD2AP LTBP2 LCAT NCS1 CCL8 PLXNB2 CSF1 CCL16 ANG P4HB CHIT1 RIGI HMOX1 BTN3A2 LTB PI16 TEF KIT VTI1A NPTX2 ENTPD6 APOM GIMAP7 SDC1 EPPK1 GIT1 SMOC1 CGA BMP6 PADI4 TNFRSF9 C1QA CXCL16 AFP F2R CPM SIRPB1 ARG1 KYNU EGFL7 KLKB1 CLEC11A HAVCR1 STK4 UBE2L6 CD99L2 APOC1 CD34 KLK12 CD226 ANGPTL7 GPC5 ANXA10 BPIFB1 MLN AHSG SYTL4 OLR1 HLA-E CASP7 CTSC TNFRSF10C TJAP1 MSMB MDK KLK6 NT5C3A PRCP PSG1 TNFRSF14 SERPINB9 DPEP2 SMAD1 PCDH1 CA13 HGF CCL15 CCL28 ACP5 SIGLEC15 ASGR1 TINAGL1 IL32 LAP3 PDGFRA TNFRSF11B NCAN IGFBP2 GPR37 FAP CD300LG DDAH1 PACS2 LILRA5 CHCHD10 FGFR2 TCN2 SSC5D PAPPA ZBTB17 GGT5 TIMD4 TRAF2 CCL23 AMIGO2 DNAJB1 CSF3 ACY1 SERPING1 CEACAM1 RTN4R DNER ARFIP1 GBP4 MMP12 SORD MMP3 LTA4H LBP IL5RA OSM CKAP4 OPHN1 CD28 FUCA1 IL13RA1 VWF TACSTD2 PAEP SLAMF8 SRP14 CCL22 SMPD1 PINLYP SEMA4D PSRC1 ICAM2 DKK1 LSP1 FASLG GUCA2A PODXL2 CFB CALB2 CD300E SPARCL1 LPO ARHGAP25 MPI TBCC NPTX1 HS6ST1 KYAT1 AMBN S100G ISLR2 FABP4 DPY30 LAMA4 NOS1 SPOCK1 PRELP BST1 NECTIN4 SPON1 NOTCH1 MAD1L1 IL17RA CPA1 GAS6 TMEM132A GZMA APOH KIR3DL1 NFATC1 BAMBI CDHR5 ANGPT2 GNLY SLC27A4 STAMBP SERPINF2 RETN SERPINA1 INHBC TGFBR2 VASH1 IFNLR1 IFNGR2 CCL4 IRAK4 C4BPB LAMP2 AXIN1 C19orf12 TLR4 CCL26 SCARF1 MAPK9 NAA80 STX4 IFI30 LXN ART3 AHSP KLK10 OLFM4 LTBP3 TSPAN1 CD70 NFASC CTSZ ADGRE5 SPINK8 TIE1 DDHD2 VMO1 TNXB CHMP1A MSTN CNDP1 ADAM8 SFTPA2 F11R C2CD2L ORM1 FUT8 APRT NUB1 CFHR2 CASP10 EREG THPO IDI2 MAGED1 SUSD1 DSG4 SELENOP CD200R1 EPGN AOC1 IL1RAP CRACR2A CD40 IL12B ACVRL1 TCN1 FCRL3 ADAM15 SERPINA4 IL7 CTRC CNTN2 MERTK MASP1 ESM1 SIGLEC7 ITGA5 AK1 SCARB2 METAP1D AREG IL10RA CALCOCO1 COMT ZPR1 TDRKH FCER2 CA6 VSTM2L CHI3L1 PRKAB1 ERP44 PADI2 CEACAM5 CASP8 DCXR ADAMTS13 THBS4 LMOD1 DCN CDCP1 SCG2 CES3 UXS1 PCOLCE RGMB WASF3 SPINT1 ENPEP PRTG TPSAB1 NRTN IPCEF1 TIMP4 AKT3 FGF21 SIRT2 TGFB1 SIGLEC9 ENG PCSK7 TNFRSF1A GDNF APOE VAT1 CHRDL1 CA12 VWC2 TNFRSF13B IGSF3 LRRC25 SNED1 ENTPD2 PTS CCL13 CTSS GLRX CCL18 CLUL1 PHLDB1 TNFRSF8 GPIHBP1 BCL2 TRIM58 ERBB2 AGR2 ACE2 TNFRSF4 CRISP2 WASF1 GRK5 LAIR2 DAPP1 ADAM9 IGSF8 DIPK2B TGM2 BCR LILRB5 IL20 ACTA2 S100A16 RTBDN LGALS9 GLA EIF2AK3 ASPN BOC ENPP7 NADK NRCAM GP6 AGXT LRG1 NOS3 ADAMTS15 MYOC VEGFA IL20RB PTPRN2 EGFR AHCY IL19 HBZ DAG1 SLAMF1 CREG1 PDIA5 EBAG9 CHGB MME C8B CES1 RBKS REN CLIP2 GZMH MILR1 EDIL3 RABEPK CD14 OXT COMP TFRC PLA2G7 SUMF2 CD74 SAT2 MANSC1 LAIR1 WFIKKN1 EPCAM FCRL6 FLT1 NELL2 ABHD14B DRAXIN PM20D1 ARSA ELOA APEX1 RSPO1 SHMT1 MSRA AOC3 SESTD1 PPP1R9B LEP TBC1D17 CDH2 CX3CL1 CD38 COL24A1 TNFRSF10B OSMR TOR1AIP1 TYMP CD164L2 NUDT5 PTPRF PLXNA4 EPHB6 PGF TXNDC5 FCAR SUGP1 CA14 HCLS1 PKN3 TNFSF11 BLMH SNCG STC1 CTSF KLK1 PLAUR DBI TANK APOF CCN4 LILRB1 LYPD3 DBH ECE1 CD84 PTX3 ALDH3A1 ALDH1A1 NCF2 CXCL6 PON1 BSG CRTAM KRT19 CLC ST6GAL1 FABP6 GPRC5C ZBTB16 NME3 PRDX5 LCN2 DPP7

Column: 13293_2026_934_MOESM1_ESM.xlsx-ST3-Supplementary_Table_3_Mendelian_randomization_significant_results_in_females_males_and_all; 13293_2026_934_MOESM1_ESM.xlsx-ST4-Supplementary_Table_4_Reverse_Mendelian_randomization_results_of_the_significant_causal_links_from_Supplementary_Table_1
Genes (221): IL17C FAP IL1RN PLTP GUCA2A LTA WARS1 PFKFB2 GSTT2B ANGPTL3 CST6 APBB1IP ANGPTL4 FCGR2B CD22 KLB CD59 BTN2A1 NADK SPINK8 ICAM1 PRKAB1 MERTK IDUA LAG3 CBLN4 ADM IMPA1 FN1 SLAMF7 VSIG2 PCSK9 FCGR2A LGALS8 THBS4 TNC EFEMP1 TCN1 SV2A CD302 CHRDL1 TGFB1 AIF1 C1QTNF1 PILRA SHMT1 CD58 TNXB KLRK1 THOP1 SERPINA3 APOH FCGR3B ASGR1 PKN3 PRR4 TNFRSF13B CD79B LRRC37A2 DKK4 LILRB1 CRELD2 EZR VMO1 SERPINA1 RSPO3 TIMD4 SFTPA2 PYDC1 ST6GAL1 AOC1 OPLAH SUSD1 ECM1 HDGF CD40 CELSR2 LYPD3 HGFAC DPP4 PNLIPRP2 MPI CD200R1 APOF ADGRE2 ITGA11 ATP6V1G2 TFPI PLA2G15 AMBP TNFSF10 CTRC SOD2 RBKS ADAM15 HS3ST3B1 CASP10 MAP4K5 AGER TNF DDAH1 ABO VAMP8 NCF2 CTSB GSTM4 SCARB2 CXCL8 LGALS1 GAS6 PCOLCE SERPINF2 MUC2 PPCDC CTSF SCLY MLN CALCA CDH5 ARG1 INHBC ADAMTSL4 ACHE PAM NAAA DDT GALNT2 TNFSF13B CNPY4 GSTA3 GIMAP7 IL33R CD300LG SDC4 NAP1L4 GSTA1 ACP6 CRIM1 KIR3DL1 ITGAM ITIH4 TBC1D23 EFNA1 F12 ERBB3 HSPB1 FXYD5 TF ADH4 VWA1 TLR4 SRPX KIR2DL2 SERPINA11 FURIN GSTP1 LEPR PSRC1 FCAR SEZ6L2 PILRB MMP9 PINLYP SIRT2 ITGAV WNT9A LPA MRC1 HSPA1A CASP8 NPTXR CR2 LPL RIGI AXL TIE1 F13B TNFSF13 MEGF9 OBP2B ENTPD6 B4GALT1 KRT19 ANGPTL1 COL4A1 ACP1 HLA-E S100A14 GMPR GPIHBP1 PLG MCFD2 SDC1 MDGA1 TNFRSF4 B4GAT1 CD14 ORM1 NCAN CXCL10 GFAP MGMT INHBB LILRB5 MARCO IGFBP3 TGFBR3 SLITRK6 PGF MSR1 CD36 VAT1 IL6ST LTBP2 KIR2DS4 SORCS2 HYOU1 WWP2 SULT2A1 GALNT10 LSP1

Column: 13293_2026_934_MOESM1_ESM.xlsx-ST5-Supplementary_Table_5_Cochran_s_Q_test_results_for_the_significant_MR_causal_relationships
Genes (204): INHBC FN1 CBLN4 GMPR FCGR3B MMP9 CD22 EFNA1 DKK4 MUC2 PINLYP SLITRK6 VWA1 AOC1 MSR1 SDC1 ACP1 HSPA1A SULT2A1 ADH4 CD302 TNFSF13B CD79B SPINK8 CTSF FURIN CELSR2 VSIG2 PFKFB2 ICAM1 GSTM4 CD40 SERPINA1 CALCA ORM1 MAP4K5 HSPB1 TFPI GALNT10 PPCDC IGFBP3 CASP8 ASGR1 SLAMF7 MARCO CD200R1 SEZ6L2 IL17C THBS4 KIR3DL1 PNLIPRP2 C1QTNF1 THOP1 MPI LPL FCGR2A CNPY4 CD59 HLA-E TCN1 NCAN HDGF GALNT2 TGFB1 WARS1 ANGPTL3 SDC4 ADAMTSL4 KIR2DL2 SCARB2 TNFRSF13B PAM TNFSF13 OBP2B SIRT2 SERPINA3 IMPA1 TIMD4 GAS6 WWP2 TNFSF10 TNF CASP10 NAP1L4 ADAM15 ENTPD6 KLRK1 ACP6 RSPO3 FCAR PLG F12 TNFRSF4 TBC1D23 SERPINF2 SHMT1 CST6 LPA LSP1 CD58 FAP GSTP1 LTBP2 RBKS RIGI NPTXR TLR4 EZR COL4A1 MDGA1 MRC1 TGFBR3 IDUA B4GALT1 NCF2 CD36 LAG3 TIE1 SUSD1 HYOU1 PLA2G15 MLN ITIH4 CXCL8 EFEMP1 TNC APOH PILRB MGMT ANGPTL4 CRELD2 IL1RN S100A14 LGALS1 GPIHBP1 ST6GAL1 AMBP SRPX PCOLCE PRR4 IL6ST MERTK AIF1 LRRC37A2 WNT9A KIR2DS4 GFAP AXL F13B ITGAV CXCL10 SERPINA11 ADM IL33R SORCS2 LGALS8 OPLAH AGER FCGR2B KLB CD14 PKN3 B4GAT1 VMO1 SCLY GSTA3 DPP4 KRT19 LYPD3 GSTT2B ARG1 ANGPTL1 NADK PILRA ERBB3 LEPR APBB1IP GSTA1 SFTPA2 VAMP8 LILRB5 ADGRE2 PGF ABO LTA SV2A BTN2A1 HGFAC GUCA2A PYDC1 TNXB ACHE CD300LG MEGF9 SOD2 FXYD5 CDH5 INHBB TF CTRC ECM1 CHRDL1 CR2 LILRB1

Column: 13293_2026_934_MOESM1_ESM.xlsx-ST6-Unnamed_1
Genes (114): MARCO LPA SCLY CD58 DKK4 SUSD1 AMBP LTA SEZ6L2 COL4A1 TNFSF13 NPTXR VSIG2 OBP2B THBS4 NCAN GMPR HSPB1 AIF1 KIR3DL1 TNFRSF4 DPP4 ITIH4 KIR2DL2 B4GALT1 PCOLCE ACHE LPL PILRA MAP4K5 LILRB5 KIR2DS4 GFAP VWA1 SHMT1 SERPINA11 ADM MDGA1 CTSF SLITRK6 WWP2 HLA-E CD59 APBB1IP PLG MMP9 TGFB1 ACP1 HYOU1 ANGPTL4 MGMT FXYD5 TLR4 CDH5 TNXB IDUA CBLN4 ADGRE2 GALNT10 GUCA2A MEGF9 ACP6 SPINK8 SCARB2 LAG3 CXCL8 CD22 TIE1 VMO1 NADK ANGPTL1 SFTPA2 SRPX MRC1 CASP10 SDC4 LEPR ARG1 PYDC1 IGFBP3 CR2 SIRT2 EFEMP1 LTBP2 RBKS CD40 WARS1 TGFBR3 CNPY4 CASP8 EZR C1QTNF1 FAP THOP1 ST6GAL1 PPCDC SLAMF7 TNC CST6 ECM1 AXL GSTM4 ADH4 TNFSF10 OPLAH IMPA1 IL33R CRELD2 ERBB3 SOD2 GALNT2 ABO CXCL10 KRT19

Column: 13293_2026_934_MOESM1_ESM.xlsx-ST8-Unnamed_2
Genes (124): LILRB5 RBKS SHMT1 GSTM4 CDH5 DPP4 COL4A1 HLA-E SOD2 HGFAC KIR3DL1 LAG3 MDGA1 SERPINA11 CTSF TNFSF13B GFAP LEPR SIRT2 DKK4 VWA1 VMO1 B4GALT1 KRT19 CXCL8 MGMT MAP4K5 TNC TIMD4 LTA ADH4 GALNT10 EZR ADM APOH CD22 SUSD1 HSPB1 GALNT2 MRC1 AIF1 AMBP NCAN HYOU1 WWP2 OPLAH AXL TGFBR3 NPTXR ARG1 CXCL10 MEGF9 LPA TNFSF13 MMP9 SCLY IDUA CBLN4 PPCDC PILRA LTBP2 ANGPTL1 TGFB1 SRPX SPINK8 SLITRK6 FCAR RSPO3 CHRDL1 HDGF ORM1 KIR2DS4 CASP10 ANGPTL4 CR2 SEZ6L2 CELSR2 MLN MARCO ACP6 ITIH4 GMPR PLG PYDC1 APBB1IP SFTPA2 PCOLCE VSIG2 CRELD2 ERBB3 SLAMF7 ACP1 OBP2B GUCA2A ABO C1QTNF1 IL17C CD59 FAP TNFRSF4 CASP8 IGFBP3 FXYD5 THBS4 SDC4 CD40 ADGRE2 TNFSF10 ECM1 CD58 TNXB CST6 NADK EFEMP1 IL33R ACHE ST6GAL1 TLR4 IMPA1 TIE1 THOP1 CNPY4 SCARB2 LPL
